Source: Rummagene, which extracts columns of genes from supplementary tables. Genes are given as human symbols even where the study used another organism, and not in the table's order.

Genes (9): ABCC1, NR1I2, ABCC3, GGH, ABCB1, ABCC10, ABCG2, SLC19A1, ABCC2
Column: oncotarget-08-9388.nxml--Gene
Caption: The results of the univariate association analysis are summarized in Table **2**  Relevant p-values of univariate association test between SNPs and target variablesABCB1ABCC1ABCC2ABCC3ABCC10ABCG2GGHSLC19A1SXR

Paper: PMC5354739
